Paper: PMC7849836
Source: Rummagene, which extracts columns of genes from supplementary tables. Genes are given as human symbols even where the study used another organism, and not in the table's order.

Column: fcell-08-610570.nxml--Down-regulated_genes
Caption: FC < 1 were identified in hBMSCs grown on the biomaterial at day 21 (**Table 1**)  Genes found to be up- or down-regulated in human bone marrow-derived mesenchymal stem cells (hBMSCs) grown on the scaffold at day 21Symbol/acronymCOMPIGF1SMAD1RUNX2CTSKALPLCOL5A1FGFR2BGNCDH11CSF2TWST1BMPR2COL1A1IGF1RIGF2
Genes (15): BMP2, BMP3, CD36, COL2A1, CSF3, GLI1, ICAM1, ITGAM, MMP10, MMP9, NOG, SMAD3, SP7, SPP1, TGFB3

Column: fcell-08-610570.nxml--Unnamed_4
Genes (15): ALPL, BGN, BMPR2, CDH11, COL1A1, COL5A1, COMP, CSF2, CTSK, FGFR2, IGF1, IGF1R, IGF2, RUNX2, SMAD1
